Paper: PMC5754837
Source: Rummagene, which extracts columns of genes from supplementary tables. Genes are given as human symbols even where the study used another organism, and not in the table's order.

Column: ol-14-06-6650.nxml--Gene_symbol
Caption: a focus on SHISA2-knockdown in PC-3 cells, identified that WNTs and FGFs were downregulated (**Table I**)  Downregulation of WNTs and FGFs by SHISA2-knockdownWNT5AFGF20WNT6FGF18WNT10BFGF11FGF21FGF3
Genes (8): FGF11 FGF18 FGF20 FGF21 FGF3 WNT10B WNT5A WNT6
